Paper: PMC6426439
Source: Rummagene, which extracts columns of genes from supplementary tables. Genes are given as human symbols even where the study used another organism, and not in the table's order.

Column: sup_enu-eN-NWR-0475-18-s04.xlsx-tf_tpms-Gene_Name
Genes (573): ABCG1 ACTR5 ACTR8 ACVR1B ACVR2B AEBP2 AGO2 AHCTF1 AHR APBB2 ARID2 ARID3A ARID4B ARID5B ARNT ARNT2 ASCC1 ASCC2 ASCC3 ASF1A ASXL1 ASXL2 ASXL3 ATAD2 ATF2 ATF3 ATF4 ATF6 ATOH8 ATP1B4 ATXN3 ATXN7L3 BACH1 BACH2 BHLHE22 BHLHE23 BHLHE40 BMAL1 BMAL2 BMI1 BMP2 BPTF BRCA2 BRF1 BRF2 BRMS1L BZW1 CARF CARHSP1 CBFA2T2 CBFA2T3 CCAR1 CCNC CCNL1 CDCA7 CDCA7L CDK9 CEBPG CHD7 CHEK2 CHURC1 CIITA CIRSR CITED2 CITED4 CLOCK CNOT10 CNOT2 CNOT7 CREB1 CREB3 CREB3L1 CREB3L2 CREB5 CREBBP CREBL2 CREBRF CREG1 CREM CSDC2 CSDE1 CSRNP1 CTCF CTNNB1 CTR9 CUX2 DACH1 DACH2 DBX1 DBX2 DMBX1 DMD DPF3 DR1 E2F1 E2F3 E2F4 E2F5 E2F6 E2F7 E2F8 EAF1 EAF2 EBF1 EBF2 EBF3 EDF1 EED EFEMP1 EGR1 ELF1 ELF2 ELK3 ELOF1 ELP1 ELP3 EMSY EN1 ENG ENY2 EP300 EPAS1 EPC1 EPC2 ERG ERN2 ESR2 ESRRB ESRRG ETS1 ETS2 ETV1 ETV4 ETV5 ETV6 EVX1 EVX2 EWSR1 EYA1 EYA2 EYA3 FLI1 FOS FOXA1 FOXA2 FOXJ1 FOXJ2 FOXK1 FOXK2 FOXM1 FOXN1 FOXN2 FOXN3 FOXN4 FOXO1 FOXO3 FOXO4 FOXO6 FOXP1 FOXP2 FOXP4 FUBP1 FUS FZD7 GABPA GATA2 GATA3 GATAD1 GATAD2A GATAD2B GBX2 GLI3 GPBP1 GPBP1L1 GTF2A2 GTF2B GTF2E1 GTF2E2 GTF2F2 GTF2H3 GTF2H5 GTF2I GTF2IRD1 HABP4 HDAC1 HDAC10 HDAC2 HDAC3 HDAC4 HDAC7 HDAC9 HES1 HES4 HES5 HESX1 HEY1 HEY2 HEYL HHEX HIF1A HINFP HIRA HIVEP2 HLF HMGA2 HMGB3 HNF1A HNF4G HNRNPDL HOPX HOXA2 HOXA3 HOXB2 HOXB3 HP1BP3 HSF1 HSF2 IKZF5 ING2 INSR IRF1 IRF2 IRF5 IRF6 IRF7 IRF8 IRX1 IRX2 IRX4 ISL1 ITGB3BP JMJD1C JUN KAT2A KAT2B KAT5 KAT6A KAT6B KAT7 KAT8 KDM1A KDM3B KDM5B KLF10 KLF12 KMT2A L3MBTL1 L3MBTL2 L3MBTL3 LBH LCORL LHX1 LHX2 LHX3 LHX5 LHX9 LIMD1 LIN28B LMX1B LRRFIP2 MAD2L2 MAF MAF1 MAFA MAFB MAFF MAFG MAFK MAPK14 MBTD1 MCTS1 MEAF6 MECOM MED1 MED10 MED13 MED13L MED15 MED16 MED17 MED18 MED19 MED20 MED21 MED22 MED23 MED31 MED4 MED6 MED7 MED8 MED9 MEF2A MEF2C MEF2D MEIS1 MEIS2 MEOX2 MIER1 MITF MKX MLLT1 MLLT3 MLX MLXIP MN1 MNAT1 MNT MORF4L1 MRGBP MSL3 MTA1 MTA3 MTERF2 MTERF3 MYB MYBL1 MYC MYCL MYCN MYRF MYT1 MYT1L NAB1 NCOA1 NCOA3 NEUROD1 NEUROD2 NEUROD4 NFAT5 NFATC1 NFATC2 NFATC3 NFE2L1 NFE2L2 NFIA NFIB NFIC NFIL3 NFKB1 NFKB2 NFX1 NFXL1 NFYA NFYB NFYC NKX2-2 NKX6-1 NKX6-2 NLK NONO NOTCH1 NOTCH2 NPAS2 NPAS3 NR0B1 NR1D2 NR1H3 NR2C1 NR2C2 NR2E1 NR2F1 NR2F2 NR3C1 NR3C2 NR4A2 NR4A3 NR5A2 NR6A1 NSD2 NUP107 NUP133 OLIG2 ONECUT1 ONECUT2 ONECUT3 OTP PASK PATZ1 PAX2 PAX3 PAX5 PAX6 PAX7 PAXBP1 PBX1 PBX3 PBX4 PCBD1 PDLIM1 PHB1 PHF20L1 PHF21A PHF21B PHOX2B PKNOX1 PKNOX2 PLAG1 POU1F1 POU2F1 POU3F3 POU6F2 PPARA PPARD PPARGC1A PPARGC1B PRDM2 PRKCQ PRMT3 PRMT7 PRMT8 PROX1 PSPC1 PTP4A3 PTTG1 RALGAPA1 RARB RBPJ REL RFX2 RFX3 RFX4 RNF14 RNF141 RNF20 RNF6 RORA RORB RPS6KA5 RSF1 RUNX1 RUNX1T1 RUNX2 RUVBL1 RUVBL2 RXRA RXRG SAP130 SAP18 SAP30 SAP30BP SAP30L SATB1 SATB2 SBNO1 SBNO2 SCMH1 SCML2 SETD2 SETD7 SFMBT1 SFMBT2 SFPQ SFR1 SGF29 SHH SIM2 SIN3A SIN3B SIX4 SMAD1 SMAD3 SMAD5 SMAD6 SMAD9 SMARCA2 SMARCB1 SNAPC5 SNIP1 SOX1 SOX10 SOX13 SOX14 SOX18 SOX2 SOX4 SOX6 SOX8 SOX9 SP1 SP3 SPI1 SPTY2D1 SREBF1 SREBF2 SRF SSBP3 SSRP1 ST18 STAT1 STAT2 STAT3 STAT5B SUB1 SUPT4H1 SUPT5H SUPT6H SUV39H2 SUZ12 TADA2A TAF10 TAF15 TAF1B TAF1D TAF4 TAF4B TAF5 TAF8 TBPL1 TBX18 TBX2 TBX20 TBX3 TBX6 TBXT TCEA1 TCEA2 TCFL5 TEAD1 TEAD4 TEF TERF2IP TFAP2A TFAP2B TFAP2D TFDP2 TFEB TGFBR1 TGFBRAP1 TGIF1 THAP1 THRA THRB TLE1 TLE3 TP53INP1 TP63 TRIP4 TRPS1 TSC22D1 TSC22D2 TSC22D3 TXN UNCX USP13 USP16 USP3 USP42 UTP4 VGLL4 VPS72 VSX1 VSX2 WTIP WWTR1 XBP1 XRN2 YBX1 YBX3 YEATS2 YEATS4 YY2 ZBTB32 ZBTB7A ZFHX3 ZFHX4 ZFP92 ZMYND8 ZNF302 ZNF341 ZNF703 ZNF711 ZNF777
